Gene lists read by software from the paper's tables and supplementary files (Rummagene). Names were converted to human gene symbols, whatever the organism studied; row order is not kept.

Genes (1993): EIF3L, SLC25A3, ACTN1, RPS10, PDHA1, CTSZ, CZIB, ILKAP, HNRNPAB, ABCE1, PFDN6, DCTN4, STOML2, ZC3H14, HNRNPH1, COPZ1, RAD21, DUT, EBNA1BP2, PSPC1, H3-7, RAB1B, WBP11, PSMA3, RPS19, ADNP, GNAI2, ENAH, TRMT112, BANF1, ILF3, YAP1, ECI1, TMED9, GPI, GNPDA1, CELF1, HIKESHI, IPO7, DAZAP1, TMPO, ALDH4A1, PRPF31, POLDIP3, NHERF1, RPS28, RPL35, OGFR, CTTN, DYNC1LI2, TPM3, SNRPC, CCT8, PSMD8, PHGDH, FARSB, NOP10, PMPCB, NOP2, NAMPT, RPL13A, UFC1, KARS1, DLST, LANCL1, UQCRB, PGM1, HGS, ACP1, PSMC2, PIGK, CAST, RANGAP1, ATP5ME, PRMT5, NUCB1, DDAH1, RPS3A, WARS1, PTGES2, ARHGEF1, TMED2, PPP1CB, TUBB3, ATP1B3, COX20, ERLIN2, PFAS, SF3B6, MYL9, SRP54, PSMC4, COMMD9, CSDE1, ELOB, RPS15A, METAP1, PIP4K2C, CYP27A1, HNRNPUL1, IRF2BP2, MRPL13, GNS, UROD, CDC42, MACROD1, SON, UBA3, ANXA5, GNG12, PTK2, NUP88, PAK1, CD2BP2, MRPL49, HSP90AA1, DCTN2, RPN2, ACADSB, PTER, ADPRS, SH3BGRL3, TMSB4X, DYNC1I2, CORO1C, PSMD7, BLVRB, FNBP1L, ZC3H15, THRAP3, WDR77, RPAP3, PAWR, LDHA, PRDX3, ARPC4, PDCD5, EXOSC7, LIMS1, RPS11, PGD, GNB1, TUBB4A, TOMM40, CTBP2, DAP3, GRHPR, UBE2M, SARNP, CHORDC1, PRMT1, TAGLN2, PIN1, APEX1, IGFBP7, SNRPD2, NDUFS7, MECR, ABRAXAS2, UBR4, PABPC4, NIBAN1, ABI2, EIF3A, SND1, PEF1, PTGR1, UQCRC2, EEA1, BOP1, COA7, SMARCE1, PGRMC2, NIT2, HINT1, PRPSAP1, GMFB, NDUFS8, SSH3, CSNK2B, SRRT, TBCE, NRDC, RRBP1, SLC25A11, MRC2, RPL18A, ACAT2, COX7A2, GNB2, IDE, AARS2, PRDX1, FKBP4, COX7A2L, YTHDF2, FKBP8, VBP1, RUVBL1, MGST3, NME1, CAPRIN1, ADISSP, FTH1, RAD23B, DVL2, ATP5MK, KIFBP, FKBP2, TUBA1A, ELAVL1, AKR7A2, MMS19, UBASH3B, RANBP2, SFPQ, NDUFS5, NXN, YBX1, STIP1, SEC23B, DDB1, TIA1, COMMD6, NCBP1, IDH2, RELA, HSPE1, MRPL1, RANBP3, ATP5PF, NDUFB1, NDUFA12, COPG2, ADAR, NOSIP, OCIAD2, DNAJC9, SNX12, PRPF4, ARF5, MARCKS, PADI2, RPL30, HNRNPU, RPL4, RRAGC, NUP58, STAU1, U2AF1, HMGB3, NRBP1, ASAH1, KLC3, PFDN1, DHX29, PPP1R7, RABL6, ASNS, CAD, MYO1C, EIF3F, CFL1, LARP1, PCNP, RPL21, ADRM1, TM9SF4, MYH9, ENO1, PDCD10, CALU, JUP, HARS1, EHD2, PAPSS1, ARL2, ILK, WDR12, ACIN1, ESD, SREK1, AP1B1, EXOSC2, CAPG, CHCHD6, SPATS2L, NUDCD1, ACAA2, ERC1, NIF3L1, NUCB2, PSME3, CBX1, OSBP, TPM1, PDS5A, RBBP9, PSMG3, AP3B1, IRF2BPL, YARS1, RPL13, MYBBP1A, MYOF, IQGAP1, GSS, ZPR1, AKAP8L, CTNNBL1, PPIL1, AIMP1, STRAP, NUTF2, LMNB1, BCAP31, NAA50, PXN, NASP, ATP5PB, MRTO4, MRPL28, TIMCC, COPS4, CYCS, RPS29, GSTO1, EIF3H, RMDN1, FLNA, SEPHS1, MRPL4, SMAD3, VPS37B, RAB14, COPB2, SRI, PUF60, DCPS, SLC25A13, TOMM70, CAPZA2, ATP5MF, RPS14, SRRM1, SFXN1, PFN1, NAA15, HACD3, FERMT2, NUP50, PRKCSH, CCS, STRBP, KHDRBS1, EIF3J, SET, LAP3, PMVK, TSG101, COPS2, GPS1, GSTP1, PSMD2, RBM15, PDXK, HNRNPDL, PGLS, DDX50, ITGB1, PRCP, PURA, EEF1A2, ALDH9A1, S100A10, TNPO1, CDC37, CSRP1, TPP2, GUK1, TIMM9, EIF4G1, NDUFB7, NECAP2, PPP2R5D, ALYREF, GLG1, COTL1, APOBEC3C, LUC7L2, PPP1CC, TOR1AIP1, YWHAG, PGK1, PNP, H1-10, GTF2F1, MAT2A, TXLNA, PGAM5, SEPTIN7, ACTR3, UTP14A, MDH2, NDUFA7, AK4, AP1G1, TMSB10, ACTG1, GATAD2B, PSMB3, PHB2, FECH, SUCLA2, CS, RPL11, COPB1, RO60, EIF4A2, SYAP1, ACO1, RPS17, RAI14, PLRG1, DHX30, AP1M1, FTO, PAICS, BACC1, GLB1, NUDC, CYFIP1, MCM5, MRRF, EXOC4, SNRNP200, CTSB, PTPN1, RPL23, PSME1, AAMDC, CHMP4B, PPA1, ANP32B, IPO4, TMEM43, MAP1S, DRAP1, SQOR, AP3M1, PRDX2, CLPX, AP2A2, CSNK2A2, EGFR, EIF4A3, NOL9, SDF4, GDI2, MDH1, MRPL38, JPT1, BCLAF1, PSMD4, S100A16, GGH, TPT1, DDX46, NOC2L, PPM1B, HSPA9, RTN4, HYPK, TRMT10C, GCN1, IGF2BP1, GM2A, MAP1B, TMED10, RPS20, THOC6, TXNL1, NUP205, PCMT1, WDR1, MRPS22, FAM50A, ADSS2, S100A11, RDX, PDCD6, MRPL44, AGFG1, LRRC47, ARFGAP1, SF3A3, RPL12, PCYOX1, CASK, RAB10, UBE2I, PRRC2C, ABCD3, DUSP3, PSMA6, MAP4, XPO1, MACROH2A1, ANXA6, RPL14, RAE1, SMC1A, ERAP1, PFN2, CAP1, UCHL3, MCM4, CNPY2, UBA1, HBS1L, SLC7A5, LRPPRC, DPYSL2, TXNDC12, PPCS, PNN, SNRPF, TPD52L2, THUMPD1, BCAT2, YWHAE, SF3B4, MSI2, DDX5, ZNF207, TIGAR, RRS1, COPS6, CANX, HNRNPA0, LRRC40, RPF2, SPAG9, KPNA2, TXNDC5, RNPS1, KIF5B, LRRC59, UBE2Z, ACTR1B, HIBCH, SMU1, ALDOA, COPS5, SRP68, TFRC, ADK, TRIP13, ECI2, SHMT1, RPS12, RTRAF, CSE1L, IDH3A, MRPL58, ASL, RBBP7, RAB5B, RPS2, HADHB, EIF6, NIPSNAP2, PSMD3, RTCB, SMARCC2, TOM1, EPRS1, SCCPDH, MRPS5, COX4I1, MCM6, MVP, MSN, RBM10, ZFR, NDRG1, SRM, PSMB6, ANXA3, PMM2, MYADM, HMOX1, GPX1, PSMB2, SVIL, VAT1, MAVS, ANXA11, AKR1B1, GORASP2, EMD, PSMD5, NPC2, TRIM25, RPL37A, KLC2, HSPA4L, CYRIB, VAPA, PSMA7, HADHA, PPID, EIF4H, RPS27, AP3D1, SAFB2, LIN7C, ARCN1, ECHS1, RPS3, ARPC5, EPN2, HDAC1, ACACA, CAT, SH3GL1, TOMM22, ACTR2, CNOT1, MRPL3, CBX3, PRPF40A, COXFA4, ACADVL, RBM3, PDLIM1, PPME1, SUB1, FUBP1, NUP62, VPS26A, EXOC1, H2AC21, GDF15, MAT2B, DIS3, HMGA1, MRPL24, TUBB2A, EFHD2, PCNA, H1-4, NAE1, BCCIP, MCM7, CCT7, CAND1, TXNDC17, HMGA2, PTCD3, ATP6V1A, NOP58, PABPN1, SNRNP40, SART3, ADH5, ZC3HAV1, MLEC, DCTN3, LAS1L, PDAP1, NUDT1, EIF3B, TUFM, TIMM8A, PAFAH1B2, ACAT1, ATP6V1B2, ATP6V1C1, TFAM, COX5A, YLPM1, MRPS27, LASP1, PHF5A, ATOX1, GOT1, UBQLN1, PGRMC1, CTSC, TALDO1, NFU1, PSMB4, ETFB, PSAP, SORD, SF3B3, TCOF1, HSP90AB1, TYMP, RPS24, TRNT1, NUP54, AASDHPPT, VPS35, RPL24, EDF1, DFFA, NUP93, ALDH3A2, UBE2K, NLN, DNAJC7, PARK7, UGP2, MYO1E, CUTA, CLTC, HNRNPR, CAPN2, RAD50, SPR, CPT1A, LSM4, AP3S1, DDX23, RACK1, TSFM, PPIH, CRAT, PPM1F, SCFD1, LGALS1, CCT4, TOMM34, ALDH5A1, UGDH, RAP1GDS1, CFDP1, NAP1L4, BLVRA, BOLA2, SBDS, HNRNPH2, S100A13, HPRT1, SEH1L, CCAR2, CPNE1, NCAPH, RPS18, CTSA, IDH1, UCHL5, GFUS, SCARB2, FEN1, TIAL1, ABRACL, EFTUD2, EXOSC1, ENSA, HEBP1, NDUFB10, SEC11A, HNRNPA2B1, CHMP1A, HSPD1, CIAO1, EPN1, ACO2, LAMTOR1, RBM4, ABHD14B, PSMD10, APRT, ADD3, SCP2, CDC5L, CHMP2A, CDK5, MTDH, ATP6V0D1, ERO1A, WNK1, SRP72, RPS4X, SEC22B, TWF1, AP2A1, GLOD4, RPS9, SRSF3, HNRNPK, ACOT7, GSR, PSMD12, MRPL2, RPLP2, NCEH1, CIRBP, GSDME, CCDC124, TJP1, MRPL41, AGK, SNX6, ZNF185, VARS1, NCBP3, UBXN7, TRIOBP, RPL27A, DTYMK, DYNC1H1, PAK2, SRSF9, CAPZA1, NNT, MRPL39, ATP5F1B, UBQLN2, ANXA7, CD44, PSPH, TIMM8B, SNRPA, FN1, BID, RPL19, H4C1, OPA1, VDAC3, MRPS31, GPD2, UPP1, MVD, TATDN1, YBX3, SOD1, HSPA4, GCLM, NUMA1, HSP90B1, DNM2, CARMIL1, UBA5, P4HA1, MAPRE1, PLS1, GTF2I, SLC25A24, PPIF, MIF, XPOT, PPP1R18, SNRPE, FH, OXSR1, PRDX6, SPTAN1, NACA, PSMD14, QDPR, PKN2, GBE1, PWP1, RPL18, EIF4A1, CDK1, EIF4G2, TRADD, PTMS, GOT2, CCT6A, BPNT1, PRKAR2A, TNS3, SEC61A1, PA2G4, USP7, NCKAP1, STK24, FN3KRP, CBX5, CWC15, NIPSNAP1, NHLRC2, NPLOC4, HMG20A, LIMA1, STXBP2, ACTN4, GAR1, CLIC1, ARF6, ITCH, SNRPD3, DDX6, SUPT16H, LAMP2, ALDH1A1, RPL6, FXR2, MOB4, MRPL50, FDXR, TRAPPC3, MRPL19, H1-5, UQCRQ, PRXL2A, BSG, ZNF326, TSLIG3B, CAPNS1, CALR, SERPINB6, UBXN1, CMBL, PREP, ANXA1, CYB5R3, LRPAP1, PCBP1, NUP160, FLII, SEPTIN10, PDIA6, GOLGA2, SF3B5, RPL9, RPA2, IGF2R, PEBP1, RBBP4, MRPS11, LARS1, QKI, AK1, P4HB, PRKAA1, ATP2A2, DNAJC10, MSH2, LPP, SFXN3, NDUFV1, CRKL, TRA2A, SNX2, YWHAH, SLC25A10, FARSA, CYB5B, COL18A1, G3BP2, PPP1R12A, POGLUT3, RPRD1B, DEK, RBM12, FMR1, PPFIBP1, SDCBP, PIR, STK4, NELFE, RBM39, TUBB6, RUVBL2, MT-CO2, ICAM1, URM1, IDH3B, AP2B1, AIP, DDX19B, MTCH2, NME2, SOD2, PSMC3, VPS4A, AK3, NUCLEOLIN, BCKDHA, ACOT13, PSME3IP1, MAPK1, ARGLU1, EIF3I, NEDD8, IGBP1, ZC3HAV1L, TUBB, NAA10, RPL28, RANBP1, GSN, MTAP, TTC19, DRG1, MRPS18B, SERPINH1, DPM1, SNRPA1, CBS, PRPF8, CAPZB, CD2AP, RCN1, ABR, HSPA8, MRPL53, MANF, PUS1, KIF3B, TOLLIP, SAMHD1, RPS15, RBMS2, SRSF10, RBPMS, SCRN1, SARS2, SLC25A6, TMX3, HDAC2, GRB2, CCAR1, POLR2C, HAT1, PLOD1, PDPR, ACAA1, SDF2L1, GNG5, DAD1, PNKP, GNAS, TWF2, IL18, PSMD9, FLNB, SART1, SRP9, EIF3G, ESYT1, SFN, AK2, TUBB4B, GLRX3, HSDL2, UBE2N, MRPL47, SEC13, IK, EIF2B1, KRT18, DDX47, RSL1D1, RPL15, BRIX1, GDI1, PELP1, PRKCI, RPLP1, SF3A1, EMC2, ELOC, ZRANB2, CSTB, PSMG2, SSB, IST1, SCPEP1, PAPSS2, ISOC2, SEPTIN9, BUD31, RALY, TXN, DDX19A, MTPN, H1-0, MTHFD1, PITPNA, POLR2B, MYL6, AIFM1, DARS2, UQCC2, PSAT1, YTHDF3, UBLCP1, TKFC, NUP210, PFKM, MRPS23, PTMA, RECQL, RAB21, EEF2, TSN, SHTN1, GNL3, FKBP10, NDUFV2, PDIA5, RPRD1A, SAFB, AKR1C3, NPEPPS, PDIA4, EIF5B, ALDH7A1, PYCR2, RNPEP, PTGES3, PAFAH1B3, MTHFD1L, FUS, IPO5, DSP, DCUN1D1, TUBA1C, PICALM, NELFCD, APP, NCOA5, TIMM44, WDR44, PRPF19, AHCY, LDHB, TMED7, CMAS, SNRPD1, CLTA, NAT10, SEPTIN11, NPM3, PRPF6, EML2, PYGL, CORO1B, TTLL12, NQO1, PRKDC, PPP2R2A, ARL6IP1, DHX15, COASY, VCL, DCTN5, FAM162A, MCRIP1, HNRNPUL2, NUBP2, TMX1, GALE, COPG1, SKP1, LGALS3, TPR, HMGB2, CTPS1, RPS5, PSMB5, PPA2, SERPINB1, PHPT1, CBR1, ERP29, USP39, SNU13, RPL8, UPF1, ANKFY1, CSTF1, G3BP1, ETFA, POLR2A, PAIP1, PLEC, ELP2, CEP170, CALD1, NUDT21, HSPA5, TGM2, M6PR, NDUFS6, PLS3, APEH, CRIP2, CARHSP1, USP47, TPP1, MYDGF, LMCD1, LSM3, NENF, NUP35, PFKP, NIBAN2, RFC2, SSR4, CA2, PRDX4, PSMD11, LPCAT1, DTD1, CNN3, SDHA, BASP1, ACBD3, SNRNP70, DNM1L, RPSA, HSPH1, VASP, THOP1, MTX2, ATP5F1C, TRIM28, TNPO3, RPS23, PLEKHA5, BZW1, CETN2, FAM114A2, AHNAK, EIF5, OCIAD1, SKIC8, COMT, PPL, ZNF787, DLAT, RNF20, MCCC2, CSTF2, MYO6, RRAS2, SRSF1, SUMF2, PPIA, GBA1, POFUT1, CBFB, PPP4C, DYNLL1, MCTS1, CTNNA1, ABHD10, CRK, ARL6IP5, EEF1E1, ARPC5L, NUP214, MCAM, CTNND1, GIGYF2, WDR33, ACADS, ATP5PD, BAG2, RAB2A, MRPL48, NAP1L1, LUC7L3, TBCB, SNW1, PELO, PITPNB, CPSF7, DNPEP, PSMD13, PPP5C, HNRNPD, ATP6V1E1, HNRNPA3, USO1, EIF3D, PSMD1, CUL4A, RPS21, HYOU1, DSTN, SF3B2, PHB1, PRKRA, FKBP3, HNRNPLL, HEXB, RAB1A, USP9X, PARVA, SNX5, ALDH1B1, SAP18, BKGD, NAPRT, HK1, HDGFL2, TUBB8, COPA, SEC24C, PSMC5, ACSF3, TIMM50, PKM, G6PD, HNRNPF, TCP1, ZNRD2, TRA2B, FABP5, OGDH, RPS6, SMARCA4, FAU, FKBP1A, MCAT, APPL1, U2AF2, SEC23IP, MRPL46, NDUFA10, PCBP2, ADAM10, C9orf78, ATP5F1D, KPNB1, PDP1, AARS1, SWAP70, RCC1, YWHAZ, ARPC3, AHSA1, NOLC1, MRPL12, PLIN3, HMBS, TPD52, MRPL21, MRPS26, FBXO2, TUBA4A, PACSIN2, IARS2, DNAJA2, FLYWCH2, PDLIM5, CLINT1, PSMC1, RBM17, IPO9, EEF1G, PNPO, TSNAX, LMNB2, LYPLA1, NDUFAF2, PGM2, PGM3, CHID1, UBE2D2, DECR1, MATR3, DCTD, HCFC1, C1QBP, HSD17B11, UTP18, SLC25A1, RER1, VAC14, API5, AKR1A1, IRGQ, NDUFA9, MT1E, GLO1, DPP3, USP5, RAVER1, SSBP1, VPS29, EDC4, NARS1, NUDT5, NIP7, PPP1R14B, ARPC1A, PLBD2, ISOC1, XRN2, VPS35L, SNX1, PLP2, ANP32A, SLIRP, PHF6, AGPS, SRSF4, HDGF, SMARCA5, PLOD3, GFPT1, USP14, TP53BP1, NDUFA8, GAPDH, RPS13, AKAP12, EEF1D, ARPC2, MDK, DLG1, SUMO2, DARS1, HOOK3, CD109, GMPS, NUP155, UTRN, SHC1, GALK1, FDPS, SDHB, SYNCRIP, OPTN, GOLPH3, HIBADH, CFL2, SHPK, SRSF5, STXBP1, DNAJA1, EIF3K, OTUB1, HDHD5, CCT5, FLOT2, OGA, SUCLG1, NUCKS1, XPNPEP1, HMGN1, ABI1, ABHD11, HINT2, PQBP1, STK39, EIF4E, RPL7A, VCP, LYPLA2, MRPS35, OLA1, S100A6, FBL, HDHD2, MRPL37, RPS8, EIF3E, NAGK, BMS1, PSMB1, SMC4, ROCK1, PRKAR1A, NDUFS2, ECPAS, STAT1, KDM1A, CRYZ, AFG3L2, MYG1, NTPCR, SMC3, CKAP4, LMAN2, TXNRD1, SGTA, ATP6V1G1, NUP98, UQCRC1, RIC8A, IMPDH2, APMAP, GNAI3, TCERG1, RBM8A, U2SURP, ELAC2, PPP1CA, CUL2, GSTK1, SNAP29, CCT2, EEF1B2, MOGS, NR2C2AP, UMPS, DHRS7, TARS1, HSPBP1, CLIC4, CERS2, ENO2, PSMA1, ATP5F1A, PES1, SH3GLB2, CMPK1, UBA6, RPL29, XPO7, IKBIP, TARDBP, EML4, SUCLG2, SEC16A, FASN, CLASP1, CPSF6, FXR1, XPO5, HNRNPL, PTBP3, IGF2BP3, MPST, GART, STT3A, RPL32, UBQLN4, COX5B, COPS8, ATP6V1H, MRE11, TIMM13, CACYBP, LSM2, QNG1, BCKDHB, PTPA, HSPB1, BCAS2, DOCK7, SCRIB, DNAJC8, PFDN2, HDLBP, MRPS28, HNRNPH3, PFDN4, FUBP3, NDUFB9, SPTBN1, PPP1R8, HADH, MSH6, CCDC12, NMT1, NOC3L, PEPD, CSRP2, TCEA1, TPD52L1, GFM1, THOC2, PCK2, GNL1, CAVIN1, DLD, ATXN10, RAB5C, EIF2S1, MAGED2, SLK, ARPC1B, KTN1, PGAM1, BIN1, RAB6A, LRRFIP1, ILF2, CHMP1B, DPP9, GCHFR, PRDX5, LANCL2, ATP5PO, CNN2, DNASE2, CSTF3, GYS1, EHD1, UFL1, BCAM, CPNE3, PSMB7, PPP1R13L, PSMC6, NDUFS1, HSD17B12, SNX3, MYCBP, NHP2, UBTF, PSME2, PSMG1, DPP7, TBCA, CLIP2, PTPN11, CKAP5, HAGH, ITGA3, PSIP1, MRPS25, BAX, ABCF2, SAE1, RCN2, CLPB, PEA15, ITPA, ALDH18A1, TPM4, EMG1, PPIB, AIMP2, BUB3, PITRM1, ALDOC, CHD4, FLOT1, CTBP1, ELP1, PYM1, HNRNPM, MRPL9, DDX21, PARP1, SMCHD1, EXOSC6, CHTOP, IARS1, FAF1, ACTR1A, DDX1, COX17, ABCF1, ACSS2, EIF3M, PTBP1, VDAC2, CYC1, MRPS17, RPL3, SRRM2, FBLIM1, MACF1, CNOT12, YARS2, DCXR, CHERP, UBAP2L, CLU, DDAH2, KPNA3, PIN4, KPNA4, MAPK14, SLC3A2, SEC61B, PBXIP1, ARF4, GSPT1, RPL10A, HSD17B4, DDX18, ANP32E, EWSR1, UFM1, DIABLO, RPL38, UBA2, LETM1, NAGA, LMAN1, XRCC5, PFDN5, PPP2CA, ACOT9, PAFAH1B1, PCYT1A, OXCT1, DNPH1, TNC, RPN1, BTF3, SNRPB2, PNPT1, RPL7, UQCR10, NDUFS3, CAB39, NAPA, DBI, PRPS1, SUPT5H, TMOD3, DBN1, DDX39B, SEC14L2, HPCAL1, UGGT1, NDUFA5, SRSF6, STAM, TKT, NUP153, NCBP2, RALB, ARPP19, UAP1, MTA2, CTSD, MESD, CAPN1, ME2, UBE2L3, RPL10, CPOX, RPL22, GRSF1, SH3GLB1, ARHGDIA, GRIPAP1, ETHE1, TRAP1, POLR1C, VDAC1, NPM1, NOP56, CLPP, ITPR3, COX6C, HEXA, ZYX, DDX27, KHSRP, MAP2K2, NDUFB4, ATAD3A, RPL23A, ATIC, PBDC1, OAT, PMPCA, RPA1, TBCD, GET3, ATP5MG, CAMK2D, CD59, CIAPIN1, DIAPH1, MFAP1, LMNA, TIPRL, SRSF11, PFKL, MRPS9, NELFB, RPS7, MTHFD2, CD9, RBM14, ATP1A1, DDOST, SLC25A5, RPL31, RRP9, TMX4, PDIA3, ERP44, NSFL1C, SF3A2, SSRP1, VPS4B, PPT1, GPKOW, KGD4, EIF4B, PEX19, COQ9, DNAJB1, ATXN2L, IVD, PTRHD1, PDZD11, MIX23, ISYNA1, RPS25, YWHAQ, CNPY3, MRPL32, SEC23A, SH3BGRL, HMGCL, RPL17, STX7, RPS16, SYNE2, HNRNPC, NCAPD2, SF1, COX6B1, CCDC6, PCBD1, RNH1, DHX9, ACAD9, COLGALT1, PSMA5, TES, SRSF2, ASPH, PRKAG1, IMMT, DNAJB11, SAR1A, GRN, LSM14A, MRPS7, EPB41L2, UNC45A, RCC2, DCTN1, CCDC22, STAT3, VAPB, HP1BP3, TFG, RPL36, SRSF7, CCN1, HSD17B10, KIF2A, PYCR1, LTA4H, RAB7A, CLIP1, PLAA, CCT3, RSU1, SUGT1, CNP, RPL35A, EIF2S2, ACTL6A, ARHGAP1, ACADM, RBM25, PEX14, SUPV3L1, DDX17, CPSF1, SF3B1, ETF1, SAMM50, WDR70, NSUN2, CORO7, TLN1, DNAJC3, RTCA, FASTKD4, PSMA4, SNX9, REEP5, IWS1, CNDP2, DYNC1LI1, ME1, VIM, COPS3, HUWE1, ECH1, ATP6V1F, DCTPP1, SRP14, EZR, PDCD6IP, EIF2AK2, SERBP1, RHOA, LONP1, NANS, MYH10, UBE2V1, AP2M1, RRP1B, ARL1, NDUFA6, CHCHD3, KLC1, MCM3, C1orf174, NT5C2, RPL5, POLR2H, RAN, APOA1, HMGN2, MRPS34, NDUFAB1, PSMD6, UFD1, CDV3, BLMH, SMC2, FHL1, IMPA1, SH3KBP1, DDX42, RRP12, EIF1, PDHB, MRPL11, ANXA4, POLDIP2, SHMT2, RPA3, MRPL15, SEC31A, DKC1, MCM2, SEPTIN8, XRCC6, FSCN1, ADSL, RPL34, MBOAT7, GANAB, COPE, TAF15, HEBP2, ACLY, SMS, GPX4, NSF, IGF2BP2, STMN1, RPL27, PDCD4, ALDH1A3, NUDCD2, TRIP10, ERH, PSMA2, GLS, CARS1, RPS6KA1, YWHAB, HDAC6, TPI1, FAM120A, NONO, PYGB, PPP2R1A, DBNL, MMUT, CDC42BPB, THYN1, TXN2, POR, UQCC1, AHNAK2, RARS1, MTREX, CNBP, FAM114A1, SORBS3, FKBP15, GRPEL1
Column: mmc5.xlsx-all_proteins-Unnamed_5

Genes (1696): IDH1, SLC25A10, ME2, GET3, PROCR, FBXO2, TNPO1, NMT1, EIF2S2, CSTF2, LAMP2, PSMD4, CAD, GCLM, MFAP1, DDX1, ZC3H14, UBASH3B, IL18, TPD52L1, CAPZA1, MCM3, EEF1G, TMED7, PLEC, BKGD, PTGR1, RPL7, NARS1, PRDX5, SRRT, SEC22B, WDR1, IFI30, ACO1, ABCE1, CTNND1, SNAP29, SARS2, MRPL16, MRPL38, ERP29, TOMM22, STX7, NUP93, FKBP10, VBP1, LANCL2, HSP90AA1, S100A13, NPC2, PRPF31, EXOSC6, DCTN6, PRKRA, ACO2, CLTA, NOP10, MYBBP1A, HPRT1, HAGH, TMSB10, ARFGAP1, DNAJB11, NRDC, PTCD3, SRP68, CD44, MACF1, HYOU1, ESD, ATP1A1, RPL15, UQCRC2, BUD31, NHERF1, PSMD2, GPS1, ZNF622, NXN, BTF3L4, SEC24C, ALDH1A3, RACK1, PARK7, TATDN1, RPS27, GRIPAP1, GOLPH3, PDE6D, BAG2, CCS, EIF3F, ATIC, NR2C2AP, MIF, ATP5PF, CRK, ANP32E, MDK, MRPS9, H1-4, PNP, DCTPP1, FAM114A2, NUDCD2, PDCD6IP, UBE2D2, SCPEP1, UGDH, PXN, HDAC1, MRPL32, PPME1, SUGT1, TXNL1, BID, RPL23A, DCTN4, ARF5, UGP2, PSAT1, CDV3, GNB2, TYMP, AGPS, SEC61B, MRPL19, YAP1, PCBP2, PSMA1, FMR1, SF3B2, ELOB, EIF4G2, HSPE1, SMS, GFUS, EIF3H, ABI1, THRAP3, UBQLN4, SNX5, PDCD5, DLST, NUDCD1, TRMT10C, WDR77, ANP32B, CIRBP, HNRNPH1, CAPN1, CFL1, TMSB4X, DCPS, UGGT1, TIMM13, GOLGA2, MCM5, GAMT, APRT, SSBP1, HSD17B10, PSMA7, LANCL1, PSMD11, CPSF6, ABR, RPLP2, MMS19, RPS14, RMDN1, DCTN1, RPL19, PSME3IP1, GFPT1, RBPMS, TACO1, ALDOA, TPT1, PSMB1, BPNT1, PMPCB, FASTKD4, ZYX, ELP1, CSTB, EIF5B, PSPC1, TPD52, CFL2, NAP1L4, NCAPD2, FDXR, RPSA, SUPT16H, TARDBP, ZNF326, UNC45A, QDPR, DEK, NCBP3, CTTN, RTCA, PYCR1, ERLIN2, MIX23, PSMC6, RPL12, NIBAN2, IMPA1, DHX30, PBDC1, UBE2Z, SH3GLB1, TRIOBP, SAE1, SPTBN1, AKR1A1, NNT, ALDH4A1, PPP2R5D, BANF1, SMC1A, TUBB, RPS19, SH3KBP1, CSE1L, UBA2, MRPS26, RPL30, RBM25, CCT2, SH3BGRL, ARPC1A, SLC25A6, PRPF4, COMT, SET, CORO7, RPL37A, BUB3, RO60, ILF3, SF3B6, DNTTIP2, ADD1, PFDN2, MRE11, MRPS23, CAMK2D, RPL21, BCAS2, ACADVL, CBFB, HMGCL, PLIN3, RPS11, PHGDH, MRPL49, BCAP31, GSTK1, GMPS, S100A10, RCN2, PSMD1, BACC1, COPG1, RBBP7, RPL13A, HNRNPL, LONP1, PSIP1, SHPK, PCK2, PTRHD1, SFXN1, SEH1L, APMAP, BRIX1, UMPS, RNPEP, PTMA, MRPL13, PLS1, RPS5, MRPS35, ASPH, ELAVL1, MRPS22, ANKFY1, LAP3, GRSF1, NCAPG, PRDX6, PDHA1, SNRPD2, FARSB, CETN2, PSMA3, CDK1, PDZD11, RNPS1, DTYMK, PACSIN2, NSF, MRPL44, ASAH1, COPS5, OTUB1, PRCP, PSME2, CARS1, STXBP2, PABPN1, SRP72, HSPA4L, RPL24, CUTA, NDUFA10, EIF4E, ITPR3, ARFIP1, RPL23, IDE, IDH2, PSMD8, OLA1, SUPT5H, AKR1B1, PRDX4, PGM2, DDX17, SND1, DIS3, TNC, TRAP1, GLS, DKC1, CKAP5, TPP1, NDUFAF2, COPS4, STK24, PFKL, EIF4A3, GRWD1, APPL1, PRDX3, TUBB3, SEPTIN7, PRDX1, PYGL, ERP44, NQO1, PDIA4, TKFC, HNRNPLL, MTAP, SMARCE1, CAPG, MRPL12, GRB2, RIC8A, RPS21, PCYOX1, PABPC4, TXLNA, STOML2, ASL, UCHL5, YWHAZ, SEPTIN9, DHX9, FLNA, EFHD2, MARCKSL1, NASP, RPL18A, SNX3, GSPT1, LRPAP1, CYFIP1, TAGLN2, PSMA2, FTO, DCTN3, SART3, TPM3, EIF5, WDR12, TIGAR, AHNAK, CAVIN1, MTCH2, BCAT2, AP2A1, CALU, ENSA, TMOD3, NUTF2, RPL28, UFD1, FEN1, CPOX, RPL35A, ECI1, GLRX3, ZRANB2, DSTN, COX7A2L, DRG1, GNS, ITPRID2, ACADS, TIPRL, RPS23, GRHPR, PTPN11, H1-0, AP2M1, NDUFA13, PPP1R12A, RPL10A, RPLP1, TXNDC17, LACTB2, PTMS, CNDP2, PDHB, RABEP1, CLIC1, RBM39, TUBB2A, PFKP, UBE2I, MAP2K2, ARHGDIA, IMPDH2, HMGN2, ACTR3, TIMCC, PNPO, HAT1, MPST, G3BP1, MAP1B, DDX46, GNAI3, SNRPA, LTA4H, PFDN6, HP1BP3, ABCF2, DARS2, TSFM, MTA2, PEBP1, KLC3, MTPN, P4HA1, RCC2, NACA, NME1, ROCK1, TMX1, FLNB, OXSR1, MAPK14, GSR, SHTN1, PIN4, UQCRC1, DYNC1LI1, ARHGEF1, CANX, HSD17B4, ATP5F1B, RTN4, EWSR1, LRRC47, FABP5, PPP1CA, ATP5ME, PIN1, RRP9, PFAS, THOC5, GAPDH, HEXB, RPS3, ADAR, EIF2B5, HSPH1, ARPC2, CAST, PGK1, CTSA, NAA50, HARS1, ATP6V1A, TBCB, PYCR2, NHLRC2, CSDE1, EMC2, NCKAP1, PLOD3, IKBIP, SUB1, LYPLA1, CORO1B, SPATS2L, COPA, ACAA1, CFDP1, SDHA, NIP7, S100A6, CTPS1, PPM1B, UBA1, RUVBL2, KPNA3, RPL4, TRA2B, TRIM28, RPAP3, PREP, ACYP1, RAB5C, YWHAE, CTBP2, RPS13, LGALS1, IDH3A, PDXK, CIAO1, TCOF1, IARS2, RPN1, SRSF7, EIF4A2, GLOD4, DDX5, SUMO2, PARP1, PPA1, CNBP, CMPK1, UBLCP1, MT-CO2, TUFM, PMVK, ATP5PO, SYNE2, MDH2, SCP2, RAB2A, COX6B1, MRPL53, TCERG1, DNAJC9, SNX9, PSMB2, FBL, CLPX, MCTS1, RAE1, TFRC, ABRACL, GFM1, RFC2, GPI, RGS10, KHDRBS1, PPM1F, CAPRIN1, AASDHPPT, ABHD10, COX5A, LPP, GYS1, PAK2, OXCT1, RPL7A, EDC4, RPA2, FTH1, RAD50, MRPL37, G6PD, RPS15A, DENR, NDUFA9, EML4, HNRNPDL, POLR1C, PAFAH1B1, ZPR1, CNP, SMARCC2, NOP56, NDUFS8, PURA, SDF4, KLC2, RBM8A, ACIN1, GOT2, RBBP9, SAFB, TIMM50, PSMD10, RPS17, IARS1, MYO6, COX7A2, EEF2, PYM1, PAFAH1B2, PEA15, SBDS, BLVRA, EIF4B, CHCHD6, MYL9, PHF5A, MCM4, RAD23B, RBM10, LMNA, HNRNPAB, YWHAB, METAP1, ADRM1, HDGF, PFDN1, PPP5C, CD59, IPO4, PCYT1A, VASP, RPS16, AK3, DAP3, CDC42, MVP, UCHL3, NLN, ABHD14B, URM1, AHCY, H1-5, PA2G4, PTPRF, H2AC21, FUS, ATXN2L, NDRG3, CTSC, DPP7, SURF4, PGM1, CLIC4, HNRNPR, AP2A2, TXN, ACLY, UBE2M, RPL38, H4C1, RPS24, RAB10, LARS1, HIBADH, HMGA2, RPS7, STXBP1, DNAJB1, PNPT1, ARHGAP1, CDK5, POLDIP3, MCM6, SEPTIN11, EPRS1, NUDT21, TGM2, RPL9, MSI2, TFAM, PFKM, AK1, MACROH2A1, PPP1R13L, FAM162A, MYH10, USO1, MSH6, SARNP, BCCIP, ANXA6, ALDH7A1, EMD, MCRIP1, RBM14, ADK, ERH, PDP1, UFL1, RPL10, CYRIB, RPL18, FASN, ITGA3, PGD, EIF2AK2, SLC25A24, RANBP1, CCDC124, COL18A1, ECI2, ATP6V1G1, KIF2A, NPM3, DBI, DSP, CNPY2, CSRP2, VPS28, PADI2, DHX15, ETFA, LETM1, ATXN10, RAB6A, SNRNP40, PRPF40A, LRRFIP1, EIF3K, UTRN, NUP155, SEC61A1, GRN, ACTN4, HNRNPUL1, RPL5, ALDH18A1, CLU, FERMT2, DBN1, NDRG1, GDI2, YBX1, API5, MYO1C, SNX12, PPA2, EIF4A1, RPS3A, WNK1, ANP32A, CNOT12, CBX3, XRCC5, SNRNP200, HCFC1, MRPL2, NDUFS7, MRPS10, MCM2, NDUFA5, SF3B3, HMGB3, EEF1B2, BAX, NDUFV2, PQBP1, LRRC40, KPNB1, HUWE1, MSN, PLOD1, NOC2L, DDAH1, TUBB4A, YARS2, SF3B4, CHMP1A, NUCB1, IGFBP7, CAT, ARPC4, SCRN1, AP3B1, DCTN2, NAPA, GCHFR, RPL14, PGAM5, SMNDC1, ATP6V1B2, NOLC1, PRMT5, ADISSP, CCT6A, TPI1, ARL2, ARGLU1, ECHS1, FKBP8, TUBB6, CNOT9, RCC1, IGF2BP2, EEA1, DPYSL2, HGS, SLC25A1, GART, IRGQ, PTBP1, CBS, CLPB, SQOR, HADH, PFDN5, PDCD6, RPL36, OGDH, RPS25, IWS1, HNRNPM, CCN1, HNRNPH2, MANF, THYN1, AKR7A2, COX5B, ACAT2, DNAJC7, DAZAP1, RPL34, PDIA5, ACTR2, EZR, IGF2R, ACTN1, SRP9, SERPINB1, TTLL12, PTGES3, SRRM1, SSRP1, PAPSS1, HNRNPF, FKBP15, ERO1A, VPS26A, TOMM70, SLC3A2, APOBEC3C, SON, P3H1, NDUFA12, CAPZA2, PSMD9, LDHA, PSMC5, VAPA, PDCD4, YARS1, ENOPH1, ALDH3A2, GBE1, STAT3, USP39, MRPL45, AP1G1, NSFL1C, SAP18, RANBP2, COPE, GNPDA1, ACAT1, SF3B5, NAA15, RARS1, RPA3, DNAJA2, BCLAF1, SMARCA5, PSMD12, RPL17, PSMC4, TALDO1, GNG12, CCT4, GTF2I, SPR, HNRNPA2B1, RPL32, NIPSNAP1, HIBCH, GSTP1, VTA1, SMC4, U2AF1, RPRD1B, CAPN2, ATOX1, SDF2L1, VARS1, DNM2, C1QBP, UTP14A, ACP1, YWHAQ, HSPA5, PSMC3, COPS3, ACTR1B, SNW1, UQCC1, KRT18, VIM, CDC37, DDX19A, HSPBP1, AP1M1, DUT, MRTO4, AP2B1, LARP4, TRMT112, MRPL4, HPCAL1, NAA10, SUCLG2, PPT1, FUBP3, ARCN1, PPP1R8, SRSF9, VPS35, SMC3, MAPK1, MRPL18, HYPK, PLS3, PHB2, BASP1, COPS2, VPS29, PUF60, RPS20, TSNAX, NOSIP, NUCLEOLIN, STMN1, SRSF11, PSMA5, COXFA4, HINT2, RPS10, CRIP2, HDDC2, EIF2S1, IVD, GCN1, ISYNA1, RPL8, RPL22, DDX19B, ESYT1, CA2, VDAC3, HEBP1, EIF4H, HNRNPD, CPSF1, SUCLG1, MDH1, YBX3, BLVRB, MRPL28, SLC25A11, HSDL2, SNRPB2, GPD2, EIF3E, EFTUD2, HMOX1, NDUFA6, SERBP1, NANS, DIABLO, MAT2A, MSH2, ACTR1A, GMFB, NONO, JPT1, AK2, PHF6, RPL13, CRYZ, TWF1, NIT2, PPIB, TP53BP1, HDLBP, COX4I1, TRIP13, NOP58, GRPEL1, CELF1, SHMT2, CDC73, SWAP70, MTHFD2, MTHFD1L, TBCD, ACAA2, HMGA1, NME2, SH3GL1, MATR3, DTD1, FARSA, LSM3, ACTG1, WASHC3, TKT, DRAP1, LARP1, EIF3J, RPL6, SOD1, HADHA, BTF3, CCT5, RRBP1, ASNS, SKIC8, GGH, MACROD1, PPL, PSMB4, DYNLL1, CBX1, LRRC59, DNM1L, UBE2V1, EIF4G1, TFG, HSPA4, HNRNPC, PRPF19, YWHAG, PSMB3, COXFA4L3, BOLA2, DUSP3, PUS1, SCFD1, DYNC1H1, FLYWCH2, TLN1, SNRPA1, PCBP1, MRPL1, STAT1, EML2, EHD1, GNAI2, TPD52L2, PITRM1, EDF1, NTPCR, PTER, SEC13, MRPS28, ADPRS, CTSD, HNRNPH3, TPP2, USP9X, RPS12, PRMT1, YWHAH, CSTF1, NAPRT, SEPHS1, HSD17B12, TSLIG3B, RECQL, NPLOC4, IDH3B, SRRM2, PNN, APOA1, USP5, ARF4, ATP5MG, GDF15, FKBP3, TXNDC5, TIA1, ALDH9A1, MRPS27, ACADSB, PTGES2, SNX2, DDX6, NCBP1, PARVA, DYNC1LI2, NUP54, FKBP1A, ABRAXAS2, SEC31A, UBXN1, SLC25A3, NDUFB4, DARS1, PSPH, PSMG1, PPCS, CLIP1, ABCF1, AHNAK2, ATP5PB, SRI, RCOR1, ME1, SF3A1, VAT1, DDX47, NCAPH, DPP3, NECAP2, SORD, MYCBP, LMNB1, FKBP2, NDUFA7, LMNB2, HNRNPA0, PSMD6, RBBP4, PSMA6, FXR1, SYAP1, MRPS11, CYC1, HDGFL2, MYL6, SH3BGRL3, NAE1, EEF1A2, RANGAP1, HINT1, NSUN2, DDX42, GNAS, SF3B1, RAB1B, NOP2, UPP1, PPIA, ETHE1, AIMP2, CHTOP, NDUFS3, SREK1, MRPL9, APP, PRKDC, VDAC2, BLMH, SUMO1, TBCA, GORASP2, MRPL22, ATP5PD, ADNP, DLAT, RRAS2, PSME3, PRPF8, SKP1, STK4, SPAG9, SEPTIN8, NUMA1, COMMD9, GALK1, ARPC3, DNAJA1, PHB1, SRSF2, ACAD9, RPL27A, GLO1, LASP1, GANAB, ETFB, PMPCA, DECR1, ALDH1B1, ILKAP, TSN, SGTA, TOMM40, COLGALT1, CD109, THUMPD1, SDHB, MRPL48, CORO1C, KHSRP, MRPS5, ENO2, PCBD1, PSMA4, LSM2, USP14, SERPINH1, HSPA9, UBE2L3, CZIB, EPB41L2, PSAP, FLII, HMGB2, CHMP4B, CCDC6, PAIP1, ANXA7, TIMM44, SRP54, DDX39B, AIMP1, PITPNB, SLIRP, CTSZ, RPS6, MRPL11, CAPNS1, COPZ1, NUP62, AIFM1, RALY, MRPL10, IGF2BP3, TAF15, CPNE3, ANXA4, AIP, P4HB, ASPSCR1, PPP1R14B, STIP1, FUBP1, UQCR10, UBA3, SERPINB6, DYNC1I2, CAND1, PSMB7, CSNK2B, HBS1L, SF1, CS, TMPO, RPS2, NUP50, MAP4, CTSB, CCT7, RSL1D1, PSMB5, LUC7L2, SMC2, UBXN7, HK1, TNPO3, GDI1, UBE2N, CCAR1, CKAP4, PDLIM5, CBX5, MYOF, ATP5F1C, TES, EEF1D, ACBD3, NUDT1, LDHB, GSTO1, TPM4, SSR4, COPB2, ETF1, RDX, NUCB2, KIF5B, CACYBP, SFPQ, SMU1, RPL11, SNRPD3, PPP1CC, RPN2, PRKAR2A, TCEA1, NUP35, CRKL, NDUFB10, MRPL47, NDUFS5, OSBP, PDLIM1, TPM1, NAP1L1, ATP5F1A, PAXX, RABGAP1, SVIL, TPR, ADD3, MYDGF, UBR4, PPP2R1A, XRN2, TRIM25, STAM, SEPTIN6, OCIAD2, FHL1, HSP90AB1, SOD2, VCL, TIMM8A, BIN1, PRPSAP1, CLTC, PSMD7, NDUFS2, GOT1, RBM17, PPIC, PPP2CA, ITGB1, RPA1, TUBA4A, CMAS, SLTM, CRAT, SPAG7, UAP1, MARCKS, ACOT9, LMAN1, CCDC50, FNBP1L, CYB5B, DDB1, NPEPPS, PSMF1, NAGK, EIF3G, NDUFV1, IGBP1, PSMC1, SRSF10, EBNA1BP2, RPS28, LRPPRC, IPO5, SUCLA2, ATP6V1E1, CDC5L, CTNNBL1, NUDC, ARF6, GTF2F1, GPKOW, XRCC6, PRKAR1A, RAB14, CAPZB, OPA1, B2M, S100A16, PFN1, APEX1, FAU, PAICS, MRPS31, AP3S1, TRA2A, SNX1, ECH1, DDX39A, PPP1CB, FLOT1, UPF1, MAT2B, S100A11, FECH, FXR2, PWP1, U2SURP, CNN2, PSMD5, RPL27, PTRH2, CHCHD3, DDX23, ARL3, DNAJA3, RPS8, EIF1, PCNP, DDAH2, RPL3, RAVER1, U2AF2, GSDME, RPL31, CHD4, PTPA, DDX21, ADH5, ELAC2, ZC3H15, ACTL6A, CPNE1, RSU1, UQCC2, TXN2, COPS8, ECPAS, OGA, EEF1E1, APEH, GPX4, NDUFA8, SF3A3, PES1, GM2A, CAP1, SLC25A5, GSN, PDCD10, HSPA14, RUVBL1, PSMD3, TOM1, PCNA, ADSL, KLC1, ANXA11, TARS1, SNX6, MCCC2, HSPA8, SEPTIN10, AP3D1, UQCRB, EIF3M, ICAM1, ARPC1B, VDAC1, SYNCRIP, RANBP3, HOOK3, PDIA3, PSMC2, TXNDC12, TUBA1A, PAPSS2, FAM50A, WDR5, AK4, DFFA, AKAP12, CHMP4A, PPP2R2A, NAT10, ALYREF, RAP1GDS1, COX6C, KTN1, ECHDC1, PRKAA1, EIF3I, BSG, HADHB, ALDOC, CCT3, UBA6, CUL2, UBAP2L, NDUFS6, FN1, SNU13, SHMT1, PRPF6, ABHD11, IPO7, EIF6, UBE2K, PPP1R7, COPB1, CYB5R3, MYH9, FKBP4, H1-10, CIAPIN1, RTRAF, TJP1, PCMT1, TOMM34, NPM1, SNRPD1, UFM1, RAB1A, LAMP1, BZW1, UROD, HSPD1, DBNL, ADSS2, NEDD8, AP3M1, STRAP, EXOSC2, MTHFD1, PYGB, ISOC1, EIF3D, CCDC12, KARS1, TWF2, CD2AP, SRSF1, PDAP1, HSP90B1, PSMD13, PKM, ATAD3A, SART1, CMBL, ANXA5, SNRNP70, NDUFB9, ACOT13, CHORDC1, CCAR2, TBCE, RPS4X, ARPC5, PSMB6, G3BP2, PRDX2, PEPD, MVD, PSMD14, CBR1, TUBB4B, SPTAN1, AHSA1, STAU1, SSB, ATP2A2, VCP, RPS9, GNB1, COTL1, RBM3, SH3GLB2, IGF2BP1, RPS29, RAN, SRP14, IQGAP1, NUP98, PRPS1, PDIA6, ANXA1, EIF3A, SRSF6, CALR, POLDIP2, PLEKHA5, ACOT7, AAMDC, SRSF5, CDC42BPB, DNAJC10, EMG1, GSS, UFC1, TUBA1C, TXNRD1, MAPRE1, UBTF, HNRNPA3, PAFAH1B3, PGLS, NDUFAB1, TRIP10, PPID, SNRPF, XPO1, CYCS, SDCBP, CSRP1, PNKP, SAMHD1, HSPB1, RBMS2, CLIP2, SEC23A, RTCB, PRKCSH, SRSF4, PPIL1, TIMM9, EIF3B, AARS1, RHOA, CUL4A, PGAM1, DNPEP, CCT8, EIF3L, NUDT5, KPNA4, SRM, SEC14L2, ITPA, COPS6, HNRNPK, ALDH1A1, ERC1, VPS4B, ENAH, UBQLN1, SRSF3, FAM114A1, CALD1, SUMF2, RPS18, WARS1, OAT, CNPY3, SFN, POLR2H, RBM4, TCP1, NDUFS1, JUP, CNN3, FH, PITPNA, RCN1, IST1, ELOC, GLB1, LYPLA2, ANXA3, PSME1, HNRNPUL2, ILF2, MRPS18B, MYG1, PHPT1, DNAJC8, FSCN1, H3-7, ACADM, SSH3, DLD, ENO1, OPTN, HNRNPU, RAB7A, PFDN4, RNH1, IMMT
Column: mmc5.xlsx-all_proteins-Unnamed_7

Paper: PMC12005352 (part 7 of 7)
